Paper: PMC3525180
Gene lists read by software from the paper's tables and supplementary files (Rummagene). Names were converted to human gene symbols, whatever the organism studied; row order is not kept.

Column: 1479-7364-3-1-53.nxml--Symbol
Caption: or downregulated in each type of tumour are listed in Supplementary Table 3 (Table **7**)  Perifosine-specific genes whose expression levels are up- or downregulated in STSSTKI7BIGFIRP0U4FICBSMPDZEST2
Genes (48): ABCB6 APOD COPB2 CORO1A CTSF DDX39A DOK5 EEF1B2 EIF4G1 ERCC5 ETS2 FBXO44 FYN GGCX GRINA GTF3A HDAC1 HNRNPDL ICAM3 IL6ST ITGA7 KIR3DL1 LAPTM4B LBR LHFPL2 MOB3A MRPL23 NUP42 POLE3 PRPF40A PTMA PTMS PTPRS RDX RPL35 RPS24 RPS27A SEMA3C SH2D1A SNRPF SUOX TFAP2A TLE2 TMF1 TP53INP2 TRA2A UBE2D3 VEGFB

Column: 1479-7364-3-1-53.nxml--Gene_symbol
Genes (34): ANP32A ARMCX2 ATF2 ATN1 CBS DGKE DZIP3 ELOVL2 ETS2 FAM32A GABRG3 HLTF IGF1R MAPKAPK3 MPDZ NFATC4 OAZ2 OPHN1 PARP4 PDLIM3 POU4F1 PSMA2 RAB8A REG4 RPL18A SKIC2 SLCO4A1 STK17B STK39 TCF3 TRA2A UBE2D3 USP6 ZNF609
